Gene lists read by software from the paper's tables and supplementary files (Rummagene). Names were converted to human gene symbols, whatever the organism studied; row order is not kept.

Genes (12): ALB ANXA2 COL1A1 COL1A2 COL3A1 DSPP FLG2 KRT10 KRT5 KRT84 PSCA TSLIG3A
Column: 13287_2024_Article_3971.nxml-Table_2-Collagen

Genes (24): ADCY8 ATP1A3 CDH10 CGA CHGA CPA2 CRABP1 DLK1 GCG HS6ST3 LYZ OR52K2 RFX4 RTL1 SCG3 SCGN SOX2 SPINK1 SST STMN2 STXBP5L TM4SF4 ZIC2 ZIC5
Column: 13287_2024_Article_3971.nxml-Table_3-Gene_symbol

Genes (83): ADAMTS18 ADCY8 ALX1 ANGPT1 APELA AQP7 ARHGAP28 ATP1A3 BAMBI C7 CAPN6 CCDC80 CDH10 CGA CHGA CLMP COL3A1 COLEC12 CPA2 CRABP1 CTSC DAB2 DLK1 EBF3 EDNRA FAT4 FOXF1 FOXF2 FOXP2 GCG GOLGA6L4 HAND2 HHIP HS6ST3 HTRA1 IFITM2 ITGA8 KDR L1TD1 LAMP3 LCN15 LIX1 LOC400499 LYZ MDFIC MME MMRN1 MTCL3 MUC15 NPR3 NTRK2 OR52K2 PDGFRA PLAT POSTN REN RFX4 RTL1 RUNX1T1 SCG3 SCGN SCX SEPTIN11 SFRP1 SIM1 SNAI2 SOX2 SPINK1 SST STMN2 STXBP5L SULF1 SVEP1 SYNPO2 TBX5 TCN1 TECRL TM4SF4 TPM1 UGT2B11 VCAM1 ZIC2 ZIC5
Column: 13287_2024_3971_MOESM2_ESM.xlsx-data3-sig_C_spheroid_vs_B_spher-Gene_Symbol; 13287_2024_3971_MOESM2_ESM.xlsx-GO_genes-Gene_Symbol

Genes (36): ADCY8 ANGPT1 AQP7 ATP1A3 BAMBI C7 CGA COL3A1 COLEC12 CPA2 CTSC DAB2 EDNRA FAT4 GCG HHIP HS6ST3 ITGA8 KDR LAMP3 LYZ MME NTRK2 OR52K2 PDGFRA PLAT REN RUNX1T1 SEPTIN11 SFRP1 SNAI2 SOX2 SST TPM1 UGT2B11 VCAM1
Column: 13287_2024_3971_MOESM2_ESM.xlsx-KEGG_genes-Gene_Symbol

Paper: PMC11515471
